Paper: PMC2890499
Gene lists read by software from the paper's tables and supplementary files (Rummagene). Names were converted to human gene symbols, whatever the organism studied; row order is not kept.

Column: 1752-0509-4-60.nxml--Protein
Caption: Table **4**  Transcription factors (TFs) strongly implicated in the regulation of HF core network modulesITGB1FHL2COL8A1CKMITGA2PDGFRBADAM15IL6STPDGFRAGRB2
Genes (20): ADAM15 C3 CHGB COL1A1 COL2A1 FN1 IL6ST ITGAV ITGB1 ITGB3 LRP1 MMP2 MMP9 PDGFRA PDGFRB PTEN SRC TGFB1 TNF TNFSF11

Column: 1752-0509-4-60.nxml--HTraffic
Caption: Table **4**  Transcription factors (TFs) strongly implicated in the regulation of HF core network modulesITGB1FHL2COL8A1CKMITGA2PDGFRBADAM15IL6STPDGFRAGRB2
Genes (10): ADAM15 CKM COL8A1 FHL2 GRB2 IL6ST ITGA2 ITGB1 PDGFRA PDGFRB
